Gene lists read by software from the paper's tables and supplementary files (Rummagene). Names were converted to human gene symbols, whatever the organism studied; row order is not kept.

Genes (1920): KCTD3 HIBCH XPNPEP1 RASSF1 CHCHD3 GABARAPL2 KATNAL1 COG8 ELP6 ATXN3 CIBAR1 KCNIP2 ATP6V1H C2CD2L NR2C2AP PRKCSH CPD PDCD6 PCBD1 EIF3K TRAPPC11 RCC2 CTSV DDX56 SRCAP POLR2C LRRC8A PIGC CLTC UCKL1 KRI1 PI4KA CASC3 C22orf23 MED14 RAB4B COG1 NAE1 PSMC5 TRIB2 RHAG FAM114A2 SLC60A2 HECTD2 ARL8A ZNF830 ARHGDIA GALNT2 AHCYL2 FTSJ1 HAND2 CAPN15 UTP18 B4GALT2 ATP5F1D PSD3 CCDC25 UHMK1 EPHX2 C5orf22 HSPA8 TIMM22 GRB2 GALT PHF20L1 DDRGK1 CYTH1 TRPV6 OSGEP TXNRD2 CCDC154 CC2D2A HDAC3 THOC5 NLE1 UBFD1 TFPI RXYLT1 PSMA3 AQR RAB32 LMAN2 FUT8 UBE3C CENPL NCK2 SPEN FBXL17 HELLS FKBP7 XRN2 CD2BP2 ADCY9 ABCB8 RPLP1 AKAP10 AP1M1 RNF25 ADAM10 ACSS2 PPP1CB PAAF1 HEATR3 EFCAB14 CACUL1 MRPL21 HACL2 OSBPL9 SLC9A2 RASA1 RASGRP3 BCAR1 MTX2 ACTR3 CWC15 UCHL5 ARFGAP1 STAG1 EXT1 PCYT1B MED21 RNF144A NNT PIPOX COMMD5 BAZ1B GLUD2 TSFM PRPF19 CFAP57 NUP88 ACTL6A EEF1AKMT4-ECE2 FBXL6 RHBDF1 IMP3 GOLGA7 PPIB NOP16 BCL7A CENPP RPL9 MED8 MOCOS TUBG1 MIB1 UBA5 PGD TRAPPC13 DLST SLC32A1 OXR1 AADAT PUF60 SMARCAL1 POFUT2 MAB21L1 NXN BHMT MTMR2 FEZF2 PCMTD1 THNSL2 HTATSF1 RPS26 SAMD8 CHEK2 NAA30 RBM19 SPATA17 TM9SF3 PLEKHG4B COPG1 GBA3 OCIAD1 ABHD17C PARP2 NPC2 SPATA20 DESI1 SCCPDH PPP3CA NSRP1 ETF1 RAB39B KCND3 KDSR RPS8 AREL1 VMP1 FNIP1 PRMT3 USP6NL IFRD1 ERP29 RAB24 PSPH GPD2 CTR9 HYOU1 TSPAN31 SPPL2B EPB41L5 MYO1C NBR1 PRG4 UBAP2 CCT5 PGAM5 TMED2 POMGNT1 MRPL57 UBE2V2 SLC30A2 PEBP4 GBE1 CSNK1A1 OPA1 CACNA1C AP1B1 ABCF1 DNAAF5 CLPB PSAP BMP10 PA2G4 RAN RABL6 PRDX5 SLC31A1 SCRIB MTFR2 GSR TMEM67 HAUS7 PYCR3 MAPKBP1 RBM25 NPRL2 DPM1 SF3A2 ACSF3 WDR37 CUEDC1 DNAJA2 ABHD2 SS18 MAN1B1 GRID2IP FZD7 SLC25A32 KHDRBS3 SLC35B1 FA2H PELP1 TMEM33 GNAQ NGLY1 GYG1 C11orf68 NHEJ1 COMMD7 SESN1 GNPNAT1 SMCR8 BRAP MRPL22 DOLPP1 PPP4C STX1A DUSP1 GLOD5 UBE2M ITGB1 PDXDC1 CLCC1 HSD3B2 SACM1L SPART PCLAF GCN1 RAB6A SMC4 EZH2 NPR1 TMF1 ISG20L2 CEP70 RPL37A SLC25A36 CDC45 PRDM13 HTATIP2 DYRK2 RPUSD2 ANLN RPS15 SMARCD1 MGME1 MYBBP1A ASAH2 EXOG TNPO1 RUVBL2 CANT1 VAT1 MEAF6 PHGDH MCEE DAPK2 ERAP1 SYVN1 PPM1H NSUN6 MAGOHB ARFGEF3 MYO1F DAG1 RPL21 MYL12B NEK1 ARHGAP5 DCXR NUP85 DTNA GNPDA2 EXOSC1 RTF1 KIAA2013 THYN1 ADIPOR2 REEP5 TWSG1 BRIX1 RPL36A ATP6V1C1 TSPAN33 BTBD9 DBT ARPC5 ACP5 MICU1 CNOT2 PCF11 CKAP2L GORAB CHSY1 PAF1 FNBP1 TMEM65 STRN3 USP39 RBPJ GID4 UTP3 UBTF HPGDS GLOD4 DNAJC10 EAF1 BCAP31 CEP57 TXNL4B PARD6B RFK SMIM14 MORN3 GPAM CSNK2B USP25 WDR49 PCCA VPS35L PSMA7 MAP2K4 SMPD4 TBC1D7 SNTG2 RRP36 DRAP1 AARSD1 DCAF5 GSX1 MAN2A1 PSMC2 CEP41 SRP72 TIPRL PCNX1 ATXN2 THG1L NPC1 SFXN1 DGCR2 TTC1 DENR GMPPB DRC2 KPNA3 PMM2 TMEM259 CHRAC1 HMG20A PAK3 NUP62CL CEBPZ PEAK1 SLC30A5 CCDC93 AGA ELP3 TRMT112 CCDC59 ALKBH4 SPMAP2 ALG1 CSTF1 CDC73 DGLUCY OSBP2 PKD1L2 GET3 TMEM192 PSMC1 UBE2C STRIP1 PPID NAGA ASZ1 XRCC3 LRRFIP2 FAM91A1 RNF4 RPTOR ATP6V1E1 LAP3 TIGAR ESRP1 EMC7 FZD4 DCUN1D2 SLC25A3 NAGS PSMC3 SLC25A20 AP2M1 MYC GPR143 CRCP PDE12 STK3 PLEKHG7 NAXD CNOT11 GNPTAB ISYNA1 CCNY RRM1 ERLEC1 PICK1 RBM33 CDK20 TTL TRMT6 ACAT1 KNL1 PEX16 FGFR2 EIF3M SFR1 MACO1 PCSK1 FTH1 SRPRA ATP2B3 SMTN RPL23 KIFC1 COMMD2 CFL2 RAP2B TMEM165 LAMTOR4 SRM TRMT5 PRUNE1 NUDT21 EML6 PURA U2AF2 MRPL9 TIMM9 RIDA CUTA DNAL4 ERCC3 DDX4 CD63 THEM4 UGT8 PSMB1 PPM1D PRRC1 LYRM4 DDX3X AKT1S1 CDC27 ERO1B SLC71A1 IDH1 UBE2L3 HAUS3 NUP93 RBBP4 BOP1 RECQL5 ADK NTMT1 NUP155 IPO7 CHAC1 RMP64 DCAF10 PYM1 ERCC8 IPMK UBXN8 RPS25 PSMD12 REEP2 SDR16C5 STX12 RAB7A PRR5 MRPS9 RNF123 STIMATE DHRS7 ABCA2 PPTC7 TMEM53 RPS4X LPAR2 PI4K2A GPX7 ABHD14A INO80B EXT2 APRT NDUFB3 UPF1 FUBP1 MCAT DNMT1 RHOBTB3 APH1A TMX3 PIP4P1 BSG HYPK KYAT3 OARD1 GPR137B AP2A1 JADE1 TNFRSF6B USP20 PLA2G1B UBE2Q1 NOCT CNOT1 ROBO1 CHFR MAPK1 TSC22D4 CNOT9 SGTA ATOH1 RPL7 ALDH3B1 ACBD3 DUSP23 TUB PTGER4 KANSL2 TTI1 MTNR1A FBXL7 MMAA FOXN3 PLPP6 LSM12 NDUFAF1 LRAT SERINC1 RAB23 ZFYVE1 HAUS5 POLR2J AMMECR1 SRSF12 TRABD MRGBP HACD2 EIF2S3 PINK1 UQCRQ MCM2 TRAPPC10 MOCS1 TIMM44 MPDZ SQOR DNAJC16 EPB41L2 HSD17B4 SEC11C TMX1 SERF2 TIMM10B CBLL1 RPL23A CALR SRPRB SPTLC2 C18orf63 KIF3B UNK ALG3 SLC46A1 GUK1 ING4 TMEM39A SLC39A9 ABCB6 UBE2H TOMM40 TCF15 FBXL4 LIG1 EIF2S1 SLC30A9 UXT AIFM3 TRIP12 ATXN1 CDK7 BUD23 ARHGAP12 SLC8A1 PHB2 AK6 MINDY1 TDP1 OSBPL11 PPP3R1 SNRPE WDR20 UXS1 AGPAT3 ABCF2 SARAF C2orf69 GMDS NPEPL1 HTRA1 MED28 PPIE BCKDK TM2D3 FNDC3A UBE2I CHP1 CDC14A PDCD10 ACO1 EIF4G1 TM7SF3 UBQLN1 BACC1 KIF3A AUH LDAH DRG1 EIF3C KDM5A TMEM214 PRPF6 SMU1 DDX18 BTD DIMT1 UROS SPHK2 DRC12 PAOX MEGF8 PTGR2 EIF2B2 LSM5 AJM1 C6orf62 ESCO1 TRMT13 PLIN3 ERCC5 DIP2C RBM8A ACTN1 DRC11 EMC6 CUL5 NCLN RPS6KB1 SNW1 CIMAP2 PDCL3 DAB1 LRRC63 DERL1 AKR7A2 KIF16B DNAJC25 NT5DC1 INCENP PSMD11 BAG1 FBXO30 NOMO2 MICOS13 SEC24C RBBP6 DHX37 C10orf53 RUFY2 SVIL TRAPPC14 NIPSNAP3A SNRPC AGBL5 PLCXD3 AP3B2 RPS18 RPL18A AGL HYAL1 LARS1 ANKRD42 TNFRSF11B KAT6B MED17 EIF5B CDC40 IBTK EIF2S2 HSP90B1 SLC23A1 ADD1 TYW1 ICE1 DDX20 RAD9B PDAP1 VANGL1 MED6 ANP32A COMMD9 PSEN2 SELENBP1 DHX36 FARS2 MPHOSPH6 C8orf76 ARL6IP5 SNAPC3 TRIR TMEM116 GLUL GCC1 ATF5 SLC17A9 MBIP KCNK6 CYLD NSMCE3 CLP1 KAT14 RRM2 STX6 EIF4G2 GATD1 PLPBP HAAO TMEM134 GLMP PLBD1 TNKS EMG1 SNRNP70 HSD17B10 RPL4 GULP1 SOSTDC1 AP2S1 LASP1 SUCO RPS5 PRPF39 TNPO3 GANAB CISD3 TJP1 USP34 JPH3 PPM1A TMEM164 LMAN1 LMNA CTBS SERTAD2 ACTR2 CCDC102A TRMT11 UFL1 CYP17A1 LARGE1 MAT2A ANAPC2 MAX EIF2B5 PTER NKIRAS1 VPS25 XRRA1 EIF3H RAD54B INO80D GLIPR2 RPS29 HHIPL2 NDEL1 UBXN6 CCNJ RBM22 KMT2A SPTLC1 RPL35 PCYOX1 SLC35B2 RPL27A FITM2 THOC7 GINS4 YWHAB SCARB2 CHTF8 AGFG1 MPST MRPL33 OLA1 FOXJ3 MED16 FLOT2 PPME1 MRPL30 DOK7 DNMBP TGFBRAP1 TRNT1 P4HTM PJVK VCPIP1 DCTN2 RNF122 EDIL3 COPB2 NGB OLAH AMD1 SRSF1 PDPR CLIP1 CSK TTC39C MCPH1 MAP1LC3C GPATCH11 MRPL36 RPL17-C18orf32 EHD1 TIMM29 CTSD TLL1 WBP2 NUP50 PLK1 LMLN SERPINB1 STPG3 MOB1B E2F5 TAF1C CNTNAP2 SOAT1 TBC1D23 C1orf35 ADRB2 MCM5 METTL3 OTUD4 RAB3GAP2 DNAJC11 TMEM131 CWC22 ENY2 ZCCHC7 SRSF10 SLC17A8 UNC119B DKK3 ARSJ UTY RBM26 TRAIP ITPA GPM6A AP4M1 CALU TMEM70 NF2 RAE1 WDR55 PEDS1 MUS81 PSMD2 RAC1 AMFR LONP1 PEX19 TMEM216 CD151 XPO4 WDR87 ACO2 COPB1 WWOX BLMH ATP8A1 RNF40 PSMA2 SMIM7 AAR2 SLC35D1 SCD5 RASA3 MON1A BTK FLCN ZRANB2 ELOB TBCCD1 PPP2R2B ASPM SAMHD1 FAM47E PSMB2 KIAA0319L RPL24 CCT4 RHOT1 TTC36 RAB33B PEX11B YWHAE TVP23B KIF23 SPCS2 MTG2 RHOBTB1 DPYS METTL13 TEX30 SLC30A7 RPS3A EPS15 TAF1A AIG1 MANBAL EOGT ANO10 GSAP SNRPD1 BBS4 PELI2 GPN3 DTD1 DCAF15 TYMP PSMB4 OTUD6B CPSF4 KLC1 ARMH3 ATAD3A ATP8B4 POLI CUL4A PC SZRD1 CCT7 ZMPSTE24 RAB5C CETN1 FHIP1A SNX14 CPNE3 LTA4H KPNB1 COX11 PFAS CSNK1D CCT6A CCDC124 PES1 SRFBP1 HECA WDR43 CTHRC1 PUDP DYNLL2 PNPLA8 AARS1 DNM1L GUSB USP14 CANX NDUFA6 GNL3L PCID2 APC RPS27L NDUFS8 IFT22 TRIM9 LRTOMT AMDHD2 PRKAB2 SNRPA1 VMA12 ARGLU1 SLC38A10 CPS1 MRPS21 ENPP4 UFD1 RALA TMED7 GLRX LAMTOR2 CERS1 GLRA1 TPP2 SF3A1 HEXA GSPT2 FPGS CELF3 ARCN1 CPSF3 NOA1 MITF XKR6 NASP IHH MED7 SLC4A8 POU3F4 FAM120C TLCD3A GCNT3 LAMTOR1 EIF5A2 EDF1 BTF3 SERPINB3 GPKOW HIBADH HSD17B12 ACOT2 MLF1 SH3BP5 TAMALIN MOB2 EIF3B HPGD WDTC1 ACSF2 CSRP1 CAPN5 STAT5B EIF4E2 MOS OVCA2 FTSJ3 GABPA LCA5 EEF1G RAB10 HS2ST1 UBE2K FADS2 WDPCP PRIM2 NOL4L TBL1X MCMBP MTSS1 PIK3R4 EIF2AK4 SPC24 CMC4 CCNL2 TGM1 STK39 STRAP SSH2 SAP18 HMGXB4 YY1 ANKLE1 HNRNPA1L2 B4GALT7 ALG14 RPL28 PNPT1 UBE2G2 TFAM MCCC2 LGMN SNAP25 POFUT1 GNL2 PPIL3 ANAPC5 LRRC51 RIPOR1 MTUS2 VPS9D1 A4GALT EXOC3 TYSND1 MYLIP CUL3 MRPL15 COPS7B RNF26 NCBP3 NAA10 DDA1 SLC52A3 HSPA4L FDX1 DAAM1 ABHD13 CDC25B TM2D2 PEX26 NUDT4 RMND5A PPP2R5A GADD45G PPP4R3A AAMP FCF1 TDP2 GRPEL1 DRAM2 PDE11A ULK2 GNB4 FBXO31 HSPA9 TRA2B SUPT16H SDHAF3 CFAP58 LSG1 B3GALT5 NDUFS3 ASF1A TUFM CCNE2 ACCS CCDC142 DHDH AVIL TRAP1 HADHA CBR1 RAB22A PAH HAUS1 DERA CDK9 PSMA1 MGAT4A BAG4 PINX1 CEP164 SPRY4 DCST1 DOC2B METAP2 PABPC1 NUDCD3 NAAA ATXN10 WDR48 HDAC2 MAP2K5 BRAF SRP19 NKAPD1 COTL1 SEC62 DIAPH3 LCMT2 IDE EFTUD2 ATG2B OBI1 RPL36 SNX11 DMTF1 HVCN1 STIP1 NPL AKAP17A PIR TNIK CCDC146 OGT PUS1 POP7 SLC35A2 MLEC CPAP CKB PSMA4 LIN9 RIOX1 BUD13 SLC12A2 DGKH CBX3 LSM8 INPP5A GSTM3 IRAG2 HSDL2 AHCY CNBD2 KLHL18 SERBP1 ABHD18 CRYZ ANAPC4 PEX5 DDX21 LRRC58 ATL2 SCAMP2 PBDC1 FADS6 PSMD13 CLCN3 MRI1 MAP3K9 ZC3H10 STXBP1 CSDE1 GGCX YIPF6 PQBP1 DERL2 MORF4L1 ABCG4 DFFB MRPS7 MLYCD P2RX4 NUDT9 SNX6 NEMF SLC15A4 TUBB MAGT1 COG3 SKA2 CNOT3 RPL3 SEPSECS SETD6 LSM4 RNASEH1 IFT140 SLC49A4 NCOA5 DCAF17 RNF38 GTF2A1 QSOX2 HOATZ SYT1 TRAM1 SF3B2 PACSIN1 PDCD11 NAA25 DHDDS POLR1D WDR74 SLC39A10 DNAJB11 ACTR1A DNAJA3 GGACT RPL27 CDCA7L ARPIN THUMPD1 COPS2 USF2 WASF3 RAB2A PRPF38A ZFAND3 CHCHD7 CHTOP FEN1 ATP13A1 RBSN CPT1A RANGRF FBXO22 BCO1 ALDOB STRA6 ASB7 TTI2 SCLT1 LENG9 PGRMC1 SURF6 DAXX VBP1 CHRNA5 SLCO4A1 TBC1D4 C7orf57 KCMF1 RPLP0 VPS51 FZR1 KPNA6 OSTF1 KIF13A UROD OGFOD3 DHRS4 HSCB TRIM71 HSPA5 MED10 MTOR FBXO43 CHUK AKR1D1 RACK1 AP1G1 VPS53 THAP11 TMEM186 CLN3 KATNA1 SKA1 TKT CAV1 SYNGR1 NUP133 AP4S1 CDCA8 OSTM1 TAGLN3 RPE PFDN2 CARS1 SMG8 BCCIP CC2D1A FAU SLC61A1 MRPL46 FAM151B HSPA12B ENAH USP3 DCAF13 SUCLG2 MOGAT2 PPP1R37 FIP1L1 MRC2 FLII UGCG UPP2 FAM76A CHDH ENPP5 FAR1 GTF2H1 TRAFD1 YLPM1 POLR2G ECI1 SEC63 STOML1 CDC42 MYORG ERMP1 CFAP91 DSCAML1 SEM1 STK36 SNRPB EDA2R ANKRD13C USP5 SASS6 SLC26A3 AP3D1 EIF3F CBS QPCT CROT KRR1 DPCD WDR88 NDUFS2 PIF1 CECR2 NOP53 CASP8AP2 ARF5 CFAP20 B3GALT6 PTPDC1 CCDC14 SYTL5 TFDP2 IPO11 RPL5 HID1 CCDC42 VWA8 CYP27A1 RBM39 SLIRP UBE3D TMA7 RPLP2 CHMP6 RRAGC SNRPA CEP89 SOX14 MS4A1 EXOC7 PHYHD1 ASRGL1 ZDHHC6 UFC1 HMBS YME1L1 PDCD5 CDC20 MFSD8 SPINT3 DCTD HAGH AEBP2 TBC1D30 TMEM208 GPT2 RAVER2 KIAA0513 EIF3L RTRAF NVL AHI1 RAD51 SLC35D3 RPS13 KIAA0753 MUTYH NTHL1 DNAJB12 TM9SF1 SORCS1 FCN1 TBC1D19 DENND6B PFDN1 C1QBP SETD3 DCUN1D4 ABCF3 SLC41A1 UVRAG SIDT1 CFAP20DC HIRIP3 RDX RRP12 CUL2 DIS3 ALYREF ALDH1A2 TTC13 VAC14 TRIM33 DBI SMARCA5 NUP205 FAM219A GALNT1 HOGA1 KDELR2 KIF5B CBFA2T3 TRPC4AP TMEM177 ACOX3 FOXO3 RCHY1 UBA2 SMIM13 PPP1CA TP53BP1 B3GALNT1 TXNRD1 BCAS4 PNO1 UBE3B PITPNB MYG1 SMARCC1 DAW1 IPO5 PAPOLG DYM TBC1D24 FSAF1 VAMP3 MIOS SPATA4 RAB14 DDB1 UQCRC2 UHRF1 ENKD1 RANBP1 JTB INO80E NHERF2 PTK7 PSMA6 TRIM3 CAMSAP1 POLR2M TOMM70 STK40 GALK1 DSTYK WDR5 SLC30A6 DHCR24 SLC39A7 NSUN2 ATP6V0A1 ACAP2 ABCC4 PFKFB2 GGT1 DHRSX DDX42 PDIA6 UBR5 GAPDH CFAP99 ADAM12 ARL3 GTF3C3 EPN2 TRIP13 RAB1A DDX23 GRK5 CRNKL1 MEN1 KLHL12 BCAS3 DUS4L SLC35F3 COPS6 CORO1B YTHDF1 ATIC SON PDE8B GORASP2 ANKRD13D PPP2R3C RUVBL1 LUC7L3 RNF115 HTT GIT2 MSL2 RARS1 SUDS3 RABAC1 MELTF MTCH2 YARS1 DHX15 MKI67 TBCK ATG10 MDH1B NRBP1 DNAAF2 SEC23A ACAA2 HDAC11 EEF2 SLC15A1 SC5D EXOC5 LPCAT3 SF3A3 TELO2 SLC2A1 NFAT5 DNAJA1 ANKRD39 PHF10 MYOF STK11 ZNF593 PAQR6 TASOR GDI2 SMNDC1 ACVR2A DNAJC3 UBE2W RFX6 NUP160 ASPNAT TXNDC16 ARL4C SSB NOP58 C16orf89 NHP2 FSTL5 EIF3J TXNL1 SUMO1 STEEP1 EXOSC8 TOMM20 SLC2A13 MOGS TTC19 MAP3K7 KCTD15 EMC8 MRPL54 MCM7 RNF150 WDR46 NELFA MON2 CCT3 FBXL18 IDH3A TUBGCP2 MRPS31 TMEM8B ASIC2 SLC34A2 API5 BROX CDCP2 RINT1 CNNM2 MESP1 MBTPS2 MLLT3 COPA C1QTNF9 KIN NLK PWP1 NECAP2 ITSN1 IRF1 COA7 CDA SLFN12 CACFD1 ABCE1 PSMC4 NCAPG PGBD4 CEP170B SHQ1 CLIC3 IGBP1 THOC1 HMGCL COQ4 DHPS TRIM23 LUC7L PSMB3 TTC24 SLC16A10 ECE2 DMBT1 TNFSF10 TARS1 RBM17 PRPF18 RAD23B GUCY1A2 RMC1 DR1 CFAP47 DELE1 PNPO NIFK LENG1 FER ABHD3 MORN4 CAPN7 PCSK7 SHMT2 AP4E1 RPL37 OAZ1 CEP162 CDKN3 PPCS SLC19A3 CSTF3 CCT8 SLC20A1 TBC1D5 CPSF1 EIF5 POLR2B LRRC74A PPP5C RPS11 HMGB4 MANF TDRD1 MORC2 MTMR9 RAB8A MAN2B1 POLM HAUS6 PTPN23 CCDC47 TMEM64 SSU72 ATAT1 GCH1 SELENOT ARMC1 GTPBP1 HSPBP1 TMEM163 ATP6V0C RPRD2 ARF6 ACLY ATP6V0E2 HINT3 SQSTM1 SPMIP4 ABITRAM MT-CYB NCAPD2 ATG4D WDR26 SNRPD3 KLHL20 RASSF2 KCNK13 HSP90AA1 GPAT3 CKS1B TMEM229A PSMD3 ADSS2 TBK1 PRPF8 ZMYM3 SRSF2 REXO4 MRTO4 SET INTS3 NT5C3A PAM16 DCP1B DCTN1 ACADSB ZCCHC18 SAR1B ACSL4 PRPF4 PFDN4 FUT4 MPPED1 RPS17 GDE1 EEIG2 SLC35F1 GYS1 BCL2L1 CUX1 DIO1 COPS9 PRMT1 SOS1 FAM177A1 RAB28 GTPBP2 GTSF1 POLR3E CAND1 MANEA MCM6 SLC25A1 GRIPAP1 RNF146 SELENOI PM20D2 RDH14 FRMPD4 KLF10 RNMT ARFGAP3 BPNT2 PPP1R21 MTRF1L SLC47A1 BLOC1S2 FH SMC2 BBIP1 RAB29 PNN DKC1 PYCR2 ACE ATP6V0D1 KHDC4 NDUFAF4 PRDX4 RPP21 CNOT10 FKBP2 B4GALNT4 RAP1B SIL1 SPMAP2L STK25 DDX54 ANKRD10 STK16 CCDC177 STARD7 PLCL2 USP15 OSBP CCDC15 PKM PANK4 DMRTA2 RPL13 PTCHD1 SMAD4 SCRT1 GRK3 MIPEP LMO4 ARMC8 SRSF7 NKAIN1 CYC1 TYW2 DYDC1
Column: pbio.3000580.s022.xlsx-Gene_list-Total_A_diaphaha_12h_genes_with_mouse_ortholog

Genes (626): STIP1 CHDH SVIL RBBP6 CDK7 CTR9 FAM76A ABCF2 AP3D1 VMP1 SF3A3 MRGBP NELFA DYM ARMC1 TMEM39A NBR1 IDE HECA DRG1 PSMD12 TAGLN3 COG3 KIF5B METAP2 FBXO22 UPF1 SERTAD2 SF3A2 TRAM1 EXOC3 TUBGCP2 ERCC5 PSMB4 PPM1D HEATR3 PSMC4 DPM1 ADCY9 RAB6A SETD3 LENG1 TRMT6 SESN1 HDAC2 FZD7 RCC2 TMEM214 MRTO4 PSPH MTRF1L SPHK2 ZRANB2 SEC24C SLC15A4 PDAP1 PELI2 SMG8 MAGT1 VWA8 PRMT3 EHD1 TMED2 RNASEH1 NAA30 ABCF1 ALYREF POLR2B GIT2 GANAB DDX18 DDX56 THOC1 NOA1 RCHY1 USP39 PSMD3 INTS3 LUC7L DCAF17 ARHGAP12 SUMO1 NOP16 EIF2S1 CAPN5 SRFBP1 TIGAR CANT1 PHYHD1 PDXDC1 RPLP1 MON1A RBPJ UFD1 SRSF10 DDX54 NUP50 EEF2 FEN1 TIMM9 RARS1 PCSK7 PEX16 B4GALT7 KRI1 SLC35B2 PYCR2 TMX1 MCM7 PUF60 RPLP0 EXOSC1 INPP5A THUMPD1 COG1 WDR43 ACAT1 ABCF3 TRABD RAB23 SNX11 NAGS NRBP1 ANP32A CLP1 RAD51 TBC1D30 IFRD1 TM7SF3 EMG1 CBLL1 AP2S1 DTD1 POP7 UBE2G2 UBE2W SRSF1 CASC3 TRNT1 ARFGAP1 PFDN4 SMARCD1 FHIP1A DNAJA3 VPS51 IMP3 KPNB1 PRRC1 HSPA4L EXOG PLIN3 DNMT1 CSTF3 USP14 CNOT3 EXOC5 COA7 CCDC25 BRIX1 DNAJC3 SYVN1 CCT6A ABCE1 DNMBP CNOT11 PCF11 PCID2 UBE2V2 TFAM NIFK BHMT PSMD2 ALG3 ADRB2 DAAM1 PPTC7 DNAJC25 NPC1 RMND5A BAG4 STAG1 MEAF6 DENR HSD17B10 PPM1A FTSJ3 SNRPD3 RPE MAX INO80E LMNA ATG4D SPART DIMT1 POMGNT1 CSNK1D DDX42 GCC1 DNAAF5 RRP36 BRAF SCLT1 TUBG1 PMM2 ANAPC4 SC5D EIF3L RBM17 INO80B SRSF7 NF2 SLC12A2 ZMYM3 THG1L PPCS ACTR1A CACFD1 RRP12 RPS8 RPL13 SLC30A6 SMC4 ECE2 FNIP1 PTPN23 GINS4 POFUT1 IDH3A SNRPA ARFGAP3 MRPS31 UBE2K CEP70 EIF3M LSG1 TTC36 PNPLA8 COG8 RPL4 FLCN PRMT1 IHH ICE1 CHFR STAT5B DAPK2 WDR26 OSBP NSUN2 SRP72 NDUFAF4 CWC22 CALR METTL13 LARS1 CSNK2B SLC30A7 UBE2Q1 LYRM4 UBA2 LMO4 NVL YIPF6 TYW2 PI4K2A BRAP UBA5 FLOT2 NAA10 BCAS3 TRPC4AP PAF1 VBP1 LRAT DYRK2 HSPA5 SEC63 TASOR HSP90AA1 HDAC11 VAC14 WDR46 DNAJA1 UTP3 NUP133 B3GALT6 EMC6 CPSF1 SLC35B1 HS2ST1 DNAAF2 CECR2 ACCS TM9SF1 PRPF4 BBIP1 UBFD1 TYSND1 ATAT1 RANBP1 UPP2 NLE1 PA2G4 CALU DNAJA2 ATP6V0D1 DDX21 BAZ1B PABPC1 DNAJB12 TRAPPC13 MCM5 WDR55 TMEM186 GRIPAP1 BROX PFKFB2 SLC35A2 FIP1L1 DNM1L SYT1 ERCC8 ACSF2 PDCD11 ESCO1 B3GALNT1 RBM19 CCDC59 UXS1 GCH1 SPCS2 RUVBL1 ABITRAM OSTM1 UBE2C EIF2B5 ARF6 PHGDH FBXL6 PSEN2 FZD4 CCT5 KPNA6 DDA1 RPL37A UROS RABL6 WDTC1 SLC39A7 PEX5 TMEM8B PITPNB RASA3 HSPA8 HYOU1 FNDC3A SAMD8 KDELR2 SRP19 C2CD2L IPMK PSMC2 MTSS1 OTUD6B GMPPB CHUK DHX15 AARS1 PPP2R5A GPN3 EXT1 BCCIP UFL1 TBCCD1 RBM8A CYTH1 NEMF MBIP U2AF2 SMPD4 SERBP1 SRM ABHD17C NT5DC1 RPS6KB1 VPS25 EXT2 RUVBL2 SOS1 TMEM177 RNF40 SLC49A4 RNF25 ABHD2 CORO1B TTC1 RNF38 TTI2 SS18 SRPRB COPG1 EIF5B OGT THOC5 TIMM10B RBM33 ACBD3 PINK1 DHPS SNRPD1 SLC34A2 SHQ1 DCUN1D2 EDF1 TVP23B TGFBRAP1 YME1L1 METTL3 SLC46A1 MYBBP1A TFDP2 RAP1B CAPN15 PWP1 DCAF10 PQBP1 YARS1 KRR1 SRCAP RINT1 FAM47E PARP2 MPHOSPH6 SF3A1 MEN1 SLC61A1 EZH2 USP5 MED7 EOGT ATP13A1 PINX1 KANSL2 LIN9 SGTA POLI PPME1 AP4M1 CDK9 GTF2H1 CCT3 SCRIB RECQL5 CRNKL1 WDR37 ATP6V0E2 ZCCHC7 USP20 GPATCH11 UBTF DERL1 NASP DNAJC10 ATIC TNPO3 MED8 LRRC8A STK40 NFAT5 UBE2H PIPOX SMARCA5 ZC3H10 EIF3C VPS53 SETD6 CDC40 RAD9B REXO4 LPCAT3 MTMR2 SLC20A1 EEF1G MLEC SMIM13 SLC17A9 DNAJC11 GORASP2 UFC1 RPP21 TOMM40 ABHD13 GORAB RPS13 MYL12B CRCP MCAT SFXN1 LDAH AP1B1 PPID NCK2 NOP58 CUL2 CKS1B GPKOW HMGXB4 SDHAF3 CC2D1A CAMSAP1 PGAM5 PTPDC1 SSB TSPAN31 IBTK ALKBH4 RHOBTB1 FER PARD6B PELP1 PPP4C PSMA3 CCDC47 RAB32 VMA12 CCT4 CENPL NUP93 PDE8B PPP3CA PRPF6 RPS18 FBXO31 DDX20 ELP3 ACP5 DHRS4 UXT SMU1 RAE1 NCOA5 BLOC1S2 TMED7 GNL2 LENG9 TXNL1 PGRMC1 YTHDF1 PEX11B SLC16A10 AK6 MPDZ NKIRAS1 ISG20L2 JADE1 GUSB SUCO NUDT4 PRPF18 CFAP20 UTP18 ACTL6A MANF TM9SF3 MLLT3 HSP90B1 CC2D2A SSU72 OVCA2 SURF6 STRIP1 SLC30A5 ARPIN WDR74 CFL2 NR2C2AP COPB2 TBL1X KCMF1 KLF10 LRRFIP2 BOP1 LASP1 CEBPZ CANX TMEM33 LMAN1 MOGS CYLD PPP1R37 TJP1 API5 NCLN LMAN2 TRA2B RUFY2 THAP11 ACSL4 PDE12 NSUN6 NUP88 MAP2K5 EAF1 DNAJB11 RBBP4 EIF2S2 PAM16 JTB SZRD1 ARCN1 MED21 RAB14 COPB1 CSTF1 RBM25 SAMHD1 PEX26 ZFYVE1 POFUT2 DIS3 TRIM23 PFDN2 ITPA ENPP4 ATXN2 GRK5
Column: pbio.3000580.s022.xlsx-Gene_list-Shared_12h_genes_between_A_diaphaha_and_mouse_liver

Genes (1159): HTT GRB2 RAP2B CCDC102A PRDX4 EFTUD2 FBXO43 TMEM134 WDPCP DHCR24 NNT TMEM163 KCNIP2 FNBP1 SLC35F3 SPTLC1 RAB39B CELF3 GLRX CHSY1 MTOR DGKH MED14 RNMT WDR5 MANEA GNPNAT1 CLIP1 CHRNA5 RNF144A FTSJ1 NAGA KCNK6 PNPT1 SEC23A UGCG DHRS7 ATG2B CCNY OSBPL11 ANKRD10 DFFB MITF RBSN CACNA1C GULP1 THNSL2 UBE3B GDI2 INCENP VCPIP1 TNFRSF11B UNK CTSD TRMT5 FBXO30 DCTN1 LMLN CBX3 DUSP23 YY1 TNKS BTD FAM120C MRPL22 SSH2 RPL23 NAA25 NHEJ1 SEPSECS UHRF1 DHX37 PEX19 EIF4G1 DGCR2 NLK ACSS2 MRPL15 RAB2A SHMT2 SLC30A2 NUDT9 TMX3 CPSF4 LSM12 AP4S1 ENAH HSCB RPS4X GPM6A EML6 GUCY1A2 PSMA7 FAR1 AP2M1 ASPNAT ZDHHC6 CHRAC1 PSMA4 MANBAL GNPDA2 C1QTNF9 MLF1 IGBP1 ING4 AKT1S1 CYP27A1 TBC1D5 ACE HSDL2 PM20D2 UBE2M UBE3C ENKD1 KLHL12 HECTD2 OLAH MDH1B BUD13 COPS6 NPEPL1 UTY ASF1A RHOT1 BMP10 SMARCAL1 HIBCH AARSD1 OSTF1 CFAP91 GADD45G CLN3 DAXX SLC4A8 TDRD1 ARHGDIA HOGA1 GTF2A1 NUP155 SKA2 HSPBP1 KCND3 SRSF2 DAG1 YWHAB ACTR3 GGCX ROBO1 PSMC5 GPAM PRPF8 AIG1 CHCHD7 AP2A1 PTCHD1 TBC1D24 SPPL2B MMAA UCKL1 ITGB1 RPL28 MUTYH ULK2 GSPT2 DESI1 TMEM116 PIR MYLIP HAUS7 BPNT2 TMEM64 COTL1 ERMP1 ANKRD39 PLCXD3 ANKRD13D RAB22A PDCD6 MPST SMCR8 OSGEP DPCD IRAG2 RAB28 NGB FCF1 PAPOLG PRKCSH PLCL2 GSTM3 CCT7 DIP2C GRID2IP MAPKBP1 SIDT1 NPC2 AMD1 GLOD4 DIO1 ASB7 UBQLN1 GUK1 PUS1 PSMB1 RHAG DRC12 SLC8A1 LCA5 PPIL3 BCO1 DCAF5 ATL2 FOXN3 RAB4B CD151 HADHA EIF5A2 ARGLU1 EPS15 RPL7 TEX30 JPH3 CUEDC1 LSM4 AHI1 GLRA1 OAZ1 XPO4 SCAMP2 RHBDF1 CNOT1 ABHD3 AP1M1 NHERF2 GRK3 SLC32A1 DDX4 TRAPPC11 KIF3B STK3 ARSJ DSTYK PSMD11 TRIB2 LAP3 MKI67 CDC20 MLYCD RPUSD2 GALK1 SPMAP2L DOK7 KCTD15 MORN4 PNO1 PPP1R21 ALDOB DERL2 GNL3L GTPBP2 SLC35D3 INO80D PTGR2 DUSP1 DDX3X PFAS SLC9A2 CCDC93 RPL27A HEXA TSC22D4 APRT RABAC1 ASPM PCYT1B CHTOP CBS DCP1B BTBD9 CLCC1 TBC1D23 DKK3 LGMN KLHL20 XRN2 MAN2B1 EIF3K BCL2L1 POLR2J RPS25 NDUFB3 TAF1A SYNGR1 FSTL5 CDCA8 SAR1B MSL2 A4GALT NECAP2 LAMTOR4 OLA1 OSBP2 WASF3 RRAGC SLC17A8 CARS1 RAB3GAP2 MOS GMDS MON2 PURA ANLN ARMC8 MCPH1 FITM2 RAB10 COPS7B RHOBTB3 AGPAT3 RBM26 NUDT21 RANGRF NUP85 GNPTAB PDCD10 KIFC1 RASSF1 TMA7 ACTN1 KHDRBS3 SUCLG2 HID1 EFCAB14 PSMA2 LSM5 B4GALNT4 SLC35F1 LAMTOR2 SF3B2 TYW1 SNRPE COPA MED10 BTF3 SPRY4 TNPO1 RASA1 DNAL4 FDX1 CSNK1A1 TGM1 SLC47A1 SLC52A3 PSMC3 ATAD3A DKC1 CD2BP2 HELLS MYO1F CPS1 DOLPP1 ALG14 KIF16B SLC19A3 LTA4H MRPL33 ADAM12 CNTNAP2 TELO2 ACAA2 SOX14 CWC15 RAB8A ARL8A CLTC NHP2 POU3F4 PRPF39 SCCPDH SLC35D1 TPP2 TMEM65 GLMP LRRC74A BLMH TSPAN33 SPC24 PSMB2 NPR1 TRIP13 UBXN6 TIPRL HYAL1 NDUFA6 CASP8AP2 EIF3F TBC1D4 B4GALT2 GALNT2 MCCC2 AP3B2 AKR1D1 MCEE PICK1 NPL RPL37 TLL1 UHMK1 DAB1 CNOT9 KIF13A ADIPOR2 VAMP3 USP15 TRAP1 CSDE1 HTRA1 DOC2B TBK1 TAF1C MOGAT2 AIFM3 CEP89 HAGH E2F5 HSPA9 NUP205 OCIAD1 RPL5 KATNA1 ADD1 VANGL1 TFPI FBXL17 PPIE ABCA2 PHF10 FBXL18 DCAF15 USP3 ABCG4 TUFM PACSIN1 USP25 GET3 PEDS1 ALDH3B1 MOCOS STK11 MED16 UNC119B CFAP58 SLC39A10 EPHX2 COPS2 SLC31A1 SACM1L EEIG2 SLC30A9 OGFOD3 DCAF13 ANO10 RAC1 CYC1 TNIK PCBD1 CPT1A RFK GSAP TKT SMC2 MRPS9 RRM2 ABCB6 MRPL21 DYDC1 CIBAR1 TYMP KIN SQSTM1 EMC8 ADSS2 BSG ABHD14A FAM219A IPO11 MAGOHB LARGE1 ERCC3 SLC2A13 ALDH1A2 OPA1 HACL2 MYO1C GTF3C3 TTC39C MED6 MTMR9 NUDCD3 GLOD5 RNF146 ASRGL1 DHDDS ESRP1 SLC25A3 GLIPR2 NKAIN1 CHAC1 MYC PRPF19 DRC2 FARS2 REEP2 MRPL46 TIMM44 MORN3 TDP2 DNAJC16 GGACT COMMD7 BCKDK MOB2 CAPN7 NAAA NUP62CL ATP6V0C RAD23B UQCRQ FPGS GABPA RPL27 HACD2 EXOC7 DSCAML1 TTC24 PPP5C PRDX5 SERF2 RAB29 ANAPC5 SMIM7 RBM22 PPP1CB HMBS DPYS STX1A SCRT1 ZCCHC18 ATXN10 PEBP4 SORCS1 ELP6 PDE11A ADAM10 PPP2R3C MIB1 FUT8 TTI1 HAUS5 CETN1 DDRGK1 STRN3 MIOS HSD3B2 LAMTOR1 SMIM14 MPPED1 STOML1 GTPBP1 SUDS3 PSMA6 ABCB8 SH3BP5 PSD3 MYOF RAVER2 TRIP12 SLC23A1 TCF15 DDB1 KPNA3 COQ4 HYPK MORF4L1 PTGER4 RPL3 TRIM9 GTSF1 CCNE2 KCNK13 NCAPG CDKN3 CRYZ MOB1B KATNAL1 ATP8B4 ACO2 THYN1 POLR3E NTHL1 TTC19 FKBP2 CUTA TBCK TMEM259 MGME1 PDIA6 FAU CDK20 CUL3 PCSK1 EIF2B2 NDUFS3 GOLGA7 LRRC63 CROT WWOX COMMD2 PANK4 AGA PNPO RALA PKM MUS81 TRMT11 PSMD13 TMEM67 FADS6 FA2H STRA6 GYS1 GSR UROD TXNRD2 CDA C1QBP FEZF2 SPATA17 MTX2 RPRD2 SNX14 AMMECR1 AVIL FRMPD4 PSMA1 NTMT1 CDCP2 STK16 ATXN1 SEC11C RPTOR SEC62 AMDHD2 FUBP1 CNNM2 TIMM22 GNAQ HIRIP3 MBTPS2 DCUN1D4 MRPS7 MAP2K4 NGLY1 MAP3K9 GSX1 RPS15 HHIPL2 SLC38A10 GPR143 PSMC1 IPO7 MRPL54 GRPEL1 B3GALT5 IFT140 DMTF1 SLC25A20 NUP160 STX12 CEP164 COMMD9 KIF23 SNX6 NDEL1 MCM6 GBE1 TMEM131 HSD17B4 HMGB4 KDSR WBP2 PRG4 CUL5 ATP6V0A1 IDH1 WDR48 CKB AP4E1 XRRA1 RNF122 SLC2A1 RDH14 CNBD2 MAN1B1 DR1 STK36 IRF1 GPD2 CTBS UBR5 CUX1 PSMB3 SPMAP2 PLBD1 PI4KA EIF3H NPRL2 HTATIP2 SDR16C5 FBXL7 TDP1 DCTN2 RNF26 BCAR1 CBR1 AKAP10 TRAFD1 RASGRP3 MTG2 CERS1 DTNA PFDN1 ATP2B3 TMEM216 GPX7 SERINC1 GLUL CCDC154 ACOT2 AP1G1 PHB2 SLC25A1 NAE1 NIPSNAP3A MCMBP FKBP7 TSFM AHCY LONP1 TXNL4B CDC27 CENPP TMEM70 P2RX4 P4HTM CSRP1 TARS1 UVRAG MRPL9 SPEN SLC41A1 SMNDC1 ACTR2 SNTG2 NDUFS2 PPP4R3A FZR1 SPTLC2 RPL24 SPATA4 PHF20L1 UCHL5 SAP18 THOC7 COX11 RPL36 RPL18A MTUS2 CCDC15 SFR1 PRDM13 TRIM3 EIF4E2 SNW1 ACAP2 ATP6V1H POLR2G ACOX3 TBC1D19 PCCA RNF115 SPATA20 DCXR FTH1 POLR1D DCST1 TRMT112 PAQR6 ATF5 RAN PSAP ALG1 PTK7 RAB33B USF2 DRAM2 ANAPC2 GALNT1 CPSF3 FAM151B TM2D2 HAUS6 AGL PLA2G1B KLHL18 KAT6B PDCD5 CDCA7L ITSN1 THEM4 TRIM71 BCAP31 AEBP2 XPNPEP1 PAK3 TMEM208 MED17 STARD7 SLC25A36 CPNE3 CCNJ SNRPC DERA ARF5 RPL9 EXOSC8 SLC39A9 CDC42 MAB21L1 NDUFAF1 PPP3R1 PRIM2 PKD1L2 STRAP DHX36 MED28 GGT1 HSPA12B RNF4 CTHRC1 CCDC142 MAPK1 KDM5A IFT22 HAUS3 PNN RNF123 CDC45 RPL35 SIL1 CEP41 PRKAB2 CHCHD3 AGFG1 RDX VPS9D1 KLC1 STXBP1 OTUD4 DLST AADAT RPS17 KMT2A ACVR2A XRCC3 TMEM229A USP6NL POLR2C SNRPA1 FGFR2 ERP29 RPS29 TWSG1 GCNT3 RPLP2 SLCO4A1 TMEM53 CCDC42 SMTN SOAT1 OSBPL9 RPL23A MIPEP CNOT10 ARL6IP5 HPGD SNAPC3 CKAP2L PRR5 HAAO SARAF ACO1 PDPR IPO5 FOXJ3 CLIC3 SET LRRC58 AAR2 LPAR2 RAD54B MRC2 YWHAE PLK1 AREL1 ERAP1 REEP5 FOXO3 CDC25B OBI1 FADS2 GPT2 RNF150 ANKRD42 PPIB FAM114A2 STK39 ATP6V1E1 ASZ1 STX6 EMC7 HPGDS ZMPSTE24 ENPP5 ENY2 MTFR2 PAOX TUB FUT4 AAMP USP34 EIF5 SASS6 EDA2R BBS4 UQCRC2 CHEK2 NXN LCMT2 CDC14A EPN2 CCNL2 ANKLE1 FLII GNB4 SON CMC4 CISD3 LUC7L3 PPP2R2B DMBT1 HSD17B12 PIGC BAG1 LSM8 PBDC1 TRPV6 TMEM192 CEP170B TOMM20 TRAPPC10 SLC15A1 HAND2 UBE2I MRPL57 DDX23 NOL4L RTF1 TXNDC16 RIDA TMF1 PAH GPR137B AQR CCDC124 CYP17A1 UBAP2 DBT MRI1 GID4 TRAIP NEK1 POLM HIBADH DCTD PCMTD1 EIF2AK4 OARD1 EIF4G2 SELENBP1 RRM1 PPP1CA WDR20 NDUFS8 CHTF8 SLIRP ATP8A1 TNFSF10 CHMP6 SLC25A32 ADK CDC73 CCDC146 CAND1 TBC1D7 CCT8 SMARCC1 PEAK1 MTNR1A CBFA2T3 SYTL5 DAW1 RFX6 TTL MAN2A1 TM2D3 AMFR AHCYL2 CLCN3 RASSF2 HMGCL PRPF38A CEP162 ETF1 TMEM164 XKR6 DUS4L RAB24 ARL4C ASIC2 CPAP MRPS21 TLCD3A COMMD5 MICU1 RPL36A QPCT PES1 CEP57 CPD TMEM165 GAPDH DMRTA2 APH1A SNRNP70 DHDH SCARB2 STK25 MGAT4A DBI CAV1 PTER SNAP25 MAP3K7 VAT1 DRAP1 CHP1 GDE1 KIF3A BTK SNRPB TAMALIN RPL21 CD63 NCAPD2 ERLEC1 TTC13 ATP6V1C1 RAB5C PGD GABARAPL2 RPS5 ASAH2 ARFGEF3 MOCS1 HTATSF1 ECI1 ANKRD13C MEGF8 ATXN3 RPS26 UBE3D MESP1 AGBL5 GALT MS4A1 CNOT2 CCDC177 PPM1H SLC26A3 FBXL4 APC PIF1 HVCN1 ISYNA1 DYNLL2 UBE2L3 DHRSX ABCC4 SRSF12 PIK3R4 HINT3 PDCL3 RPS27L ACLY UBXN8 LIG1 ATOH1 MFSD8 HMG20A OXR1 TRIM33 POLR2M AUH SOSTDC1 MTCH2 CSK CACUL1 RPS11 LRRC51 MCM2 ATG10 BCL7A TRMT13 SPINT3 EDIL3 QSOX2 TXNRD1 YLPM1 CCDC14 MAT2A ACSF3 SMAD4 ARL3 CLPB CUL4A DENND6B MRPL30 PCYOX1 KCTD3 HAUS1 ARHGAP5 ACADSB MRPL36 SKA1 ZFAND3 HDAC3 ARPC5 CFAP57
Column: pbio.3000580.s022.xlsx-Gene_list-A_diaphaha_specific_12h_genes_with_ortologues_that_are_expressed_in_the_mouse_liver

Genes (211): DRAM2 KHDC4 SRPRA CFAP99 TXNL1 NT5C3A MICOS13 SLFN12 LPAR2 NCBP3 PI4KA ERP29 ANO10 SELENOI NOCT TOMM70 BUD23 RAB2A SUPT16H PLEKHG4B EIF4G2 RXYLT1 HNRNPA1L2 BHMT FOXN3 CNOT9 PLPBP C6orf62 ZNF593 C16orf89 RBSN RMC1 PUDP KIAA0319L SPMIP4 RPS3A YWHAB NKAPD1 KAT6B WDR49 KLC1 TIMM10B MT-CYB MORC2 KIF5B GPAT3 ARMH3 TNFRSF6B STEEP1 LRTOMT TKT KDSR GAPDH PCLAF C7orf57 PYM1 NTMT1 PLPP6 AJM1 FAM91A1 STIMATE GALK1 CTSD C22orf23 FH CKB PCNX1 RTRAF KIAA0513 RPL17-C18orf32 GLUL SMC2 TIMM29 RIDA SC5D ELOB RPL24 TRAPPC14 SRSF2 CALR C10orf53 THOC7 IFT22 SERPINB1 EIF3J HSPA8 MACO1 PPP1CB PJVK PC RBM39 SCD5 DGLUCY UGT8 MELTF KYAT3 SEM1 SLC71A1 CRCP PAAF1 EIF3H FSAF1 GTSF1 CENPL PTGR2 SPART GCN1 PPP4R3A WDR87 EPB41L5 RAB7A EPB41L2 RACK1 NSRP1 MYG1 EMC8 EIF2S3 COPS9 SERPINB3 GBA3 FAM177A1 FCN1 CTSV C1orf35 CFAP20DC RPTOR C5orf22 OARD1 NOMO2 DRC11 SKA1 PRDX4 RAB29 CCT5 SELENBP1 PLEKHG7 PRUNE1 EEF1AKMT4-ECE2 KNL1 HSP90AA1 STIP1 C8orf76 TUBB MED7 C11orf68 TP53BP1 RBM8A AKR7A2 RIOX1 WDR88 METTL13 SQOR C18orf63 UBE3D MRTO4 PGBD4 GATD1 DCTN2 IDH1 NSMCE3 ATP5F1D HOATZ VPS35L ZNF830 STPG3 NAXD RAB1A NOP53 DUS4L KIAA2013 UFD1 GLUD2 EIF3B BCAS4 RIPOR1 MAP1LC3C ABHD18 PIP4P1 AKAP17A TMED2 HSPA5 GYG1 SLC60A2 BACC1 KAT14 PYCR3 MINDY1 ACO1 DIAPH3 MYORG ERO1B HSP90B1 ERLEC1 MRPL57 EIF3C DELE1 CIMAP2 GRK3 SELENOT MED21 LARGE1 KIAA0753 C2orf69 TRIR ARHGDIA PSMA7 TMA7 RMP64 ATIC CFAP47 PNPO
Column: pbio.3000580.s022.xlsx-Gene_list-A_diaphaha_12h_genes_with_ortologues_that_are_not_expressed_in_the_mouse_liver

Paper: PMC6959563 (part 2 of 3)
